Paper: PMC5641149
Gene lists read by software from the paper's tables and supplementary files (Rummagene). Names were converted to human gene symbols, whatever the organism studied; row order is not kept.

Column: oncotarget-08-72513-s005.docx-0-Gene_ID
Caption: that the pathways highlighted by the proteomic analysis were mainly due to post-transcriptomic dysregulations (**Supplementary Table 4**)
Genes (674): SERPINB9, IFIT2, SMAGP, CNTN5, VEGFC, ROGDI, FBXO32, ATP8B2, CORO1A, NPR3, PLCB1, VEPH1, STON2, DYNAP, PHLDA1, VNN1, NRP1, MORN4, KCNH5, LYPD1, ATP9A, WDR45, GPC4, KCNK5, TIE1, HMGA2, BARX2, PSG2, CD14, ACOT1, RAC2, GBE1, TMEM62, IFITM1, EPGN, KCNB1, BAP1, PRCP, ADAMTS3, TENT5A, PRUNE2, ZNF714, PRG2, PTAFR, PSG4, PPP2R2B, RAB40B, ZNF738, ABCC3, EIF5A2, MX1, CDS1, LY96, RAPGEF5, ZNF331, PTPRN, EEIG2, ZNF528, PRTG, RHOBTB3, KANK1, TXNIP, G6PD, H3C2, MGARP, OAS1, FLT3, UNC13B, TEDC2, PTX3, COLGALT2, ENGASE, KCNJ4, GPR87, BMP4, ARL4C, SIAE, CDC6, ZFYVE1, SLC6A6, DYSF, DENND2A, FAHD2B, SRGN, BCAS1, S100A3, MYPN, LGALS3, COL6A2, TTC28, CGN, DCLRE1A, BCO2, SPANXB1, C5orf34, PCSK1N, CCBE1, RBFOX1, TMEM171, PINK1, DKK1, ZNF469, H2AC21, ITGA11, CDA, EPS8L1, ANGPTL4, H2BC14, ZNF618, TXNRD3, CACNG6, CYB5A, IFI27, ARHGAP42, MCTP2, GJA1, KITLG, SH3RF2, QPCT, RSPO1, CYP26B1, GAREM1, LRP2, CD24, ST6GAL2, QNG1, GPSM3, ANO5, IFI44, FPR3, F2RL2, NRG1, GRB7, MAPT, CCNF, SEMA3A, SCRN1, MST1R, PIP4P2, C4BPB, KCNMA1, SPANXA2, CSMD3, ABI3BP, ADAM23, LURAP1L, H4C4, CCL26, BCAS4, GJB2, PRDX4, UNC13D, SHISA4, IFIT1, EBI3, TNXB, SYTL3, SLC7A11, APOBEC3G, TIMP4, STK17B, NGF, CLDN1, PCDH1, CXCL2, C1orf74, CPQ, KCTD8, ASF1B, DEPTOR, GUCY1B1, PROCR, PPARG, SNTB1, GJA5, ZBTB38, COL3A1, NHS, DECR1, CNIH2, PTGR1, EGR1, CMPK2, EFNB3, TM4SF19, RSAD2, BPIFC, TMEM255A, TPCN1, RRAGD, ROR1, ARNT2, CCDC85C, CDH8, CD68, SERPINA3, MND1, BAIAP2L2, FUCA1, MKI67, CD274, TSPAN5, SAMD10, GLRX, GGT5, PYGO1, BBS5, CRB2, LRIG1, TNFRSF8, FBXW10, CDC14A, DCAF4, CYP4F11, PSG5, SPC24, PLXNA3, SAMD12, SPOCK1, H4C13, XAF1, HTR1D, FAM117B, GEM, PRKAA2, PLAT, KIAA1549L, HSD17B11, HSD17B7, SMTNL2, H3C11, DNER, PCDHB10, BNC2, CARNS1, HEBP2, TMEM200A, NCF2, MAPRE3, CERCAM, TRERF1, ZNF283, AK4, CDKL5, TCF7L2, SEMA4F, MID2, KIF3A, MPP1, INSYN2B, NMB, FZD7, SYNGR1, COLEC10, ALOX5, LIPA, VIT, CSF2, SLC4A4, CAT, WNT5A, LILRB5, AMIGO2, ADRB2, IQGAP2, NLGN1, IGSF9, TMEM47, DUSP10, ELOVL2, AMPD3, MBOAT1, MMP2, COL1A1, GATA2, E2F2, ESCO2, LGR4, FDCSP, GM2A, TMOD2, SMPDL3B, HLA-DRB1, SFTPD, SARDH, SBSPON, RNF144B, P3H2, LRRCC1, ZNF383, SCNN1A, MX2, FAR2, E2F8, IGFL1, IFI30, SUSD2, KCNQ5, MT1G, PRRG4, TMEM151A, CTSF, RGS4, LRFN4, CEACAM1, IFI44L, PHLPP1, CHTF18, CYTL1, RBM24, TLR3, BMPER, ZNF506, TSPAN2, CFAP263, IFI6, INHBB, STK26, SYT10, ABLIM3, CROT, ELAPOR1, RAPH1, GHR, RTN1, SMOC1, ASH2L, GATM, PLAAT3, MLLT11, SLC28A3, EDN2, CRABP2, SERPINB2, PLCG2, SCN9A, PLEKHO2, DUSP5, KRT34, PBX1, NEURL1, GLI3, PAIP2B, ITGBL1, SFRP1, CHAF1A, TUBA1A, ESM1, PTPRM, DNM1, CHD5, TRPC4, PDE6B, THBS1, FRMD4B, TP53INP1, PCDHB16, SIX1, ARHGAP29, CGRRF1, LMO7, APH1B, GBP1, SLC46A3, CD109, LAYN, KLK8, DDHD1, NEXN, PTPN13, CYP20A1, ZNF724, CADM1, PLEKHA6, PDP1, H2AC17, FAM174A, HYCC1, ITGA2, NMNAT2, UST, MGP, CDCA3, TMEM40, CMTM7, PAQR5, ADAM19, PREX1, H1-5, SLFN13, RFC3, PHYH, MAP3K5, AGO4, FAM221A, KDM5D, GPER1, IFIT3, IL11, TRAM2, ADGRL3, ARHGDIB, CNRIP1, CRIP1, BTBD19, HAUS1, PIGZ, COL8A1, TSPYL4, VAT1L, OPN3, H3C7, SCPEP1, KDR, ITGB8, SOX9, POLQ, ADAMTS16, MFSD6, MANEAL, KANK4, LYSMD2, GRAMD2B, STRA6, ITGAX, CHML, SPIN4, SH3BGRL, DPP10, TRAK2, P2RX7, H2BC3, CD59, SFMBT2, MIMS2, PRNP, ANG, SLAIN1, LMLN, CBLB, RAB8B, GNG4, PLAGL1, GINS4, ST3GAL4, RAP1GAP2, ZNF100, WNT2B, INSYN1, HSD17B2, RIGI, FITM2, SNAP25, MYO3A, ADAMTS12, AOX1, UBASH3B, PAM, PAEP, SULF1, CDC45, RGMB, NT5E, ABCG2, SERPINA1, ACTBL2, SCX, TGFBI, EPHA6, ANXA6, ISM2, PRKAR1B, OLFML3, TSPY2, BLID, RBBP8, SPRY3, PLEKHM3, CHI3L1, MXRA7, ARHGAP24, LRRC1, IL17RD, HCN4, SLCO2B1, TNFSF18, ENG, AMER1, KDM5B, N4BP2, IGFBP5, FN1, CA11, CXCL8, ABTB3, GLIPR1, CYP26A1, CGA, SLC2A12, IL1B, PLAAT4, FAM43A, ZNF610, RASEF, ENOSF1, SAMHD1, ZWINT, IL7R, ZNF85, MYLK, PLCB2, SH3RF3, FGFR2, SLAMF7, RASGEF1A, SRXN1, DNAAF9, MPZL3, FGFBP1, AKR1B10, DYNLT3, KIF18B, ZBED2, DDX60L, F2R, SELENOM, TSKU, KLHL15, CCL5, RORA, RASSF3, OASL, TGM1, IL6, SKA1, SLC26A2, KLHDC8B, NRARP, RPP25, EVI2B, ZNF468, SLC16A2, ZNF165, CDH12, ACSF2, HSD3B1, CYP17A1, TCP11L2, PLSCR4, ASAH1, SACK1B, MUC16, PLCXD1, SNAI2, CAMK2A, IFIT5, PLLP, CDC42EP3, LOXL3, BICC1, H4C8, FST, CDH6, GPR173, H3C8, LRRN1, NAT1, LRP12, MLPH, CENPH, DOK5, KRT4, ANPEP, PDGFRB, NAV1, ZHX2, MME, KCNQ3, SLC2A3, FOXC2, SUSD6, LAMB3, ADAMTS6, STEAP2, ARHGEF39, TNFRSF11A, MCTP1, HS3ST3B1, SATB2, RCAN3, FMNL2, PLEK2, FBXO5, PORCN, KLHL31, CA2, COBL, ZNF358, TMEM98, MTSS1, CSF1, MR1, STC2, BRCA2, OAS2, NPNT, MISP, IL1A, FKBP7, CCDC85A, MMP9, PDCD1LG2, MAP2, ARMC9, ARRDC4, SLC27A3, SIX4, PRKAR2B, ZNF607, SAMD9L, HCN1, THEM4, PCK2, HLTF, FAM171A1, BMP6, MOSPD1, USP40, TCF4, CCND2, ANKRD1, TNS1, FGF5, FBXL2, KLK7, PDE7B, FMNL3, ACSL5, ARID3A, ARHGAP18, TNIK, TMEM156, NHSL1, AKR1C3, ARL15, CHI3L2, SBK2, INSR, MFSD2A, SRPX2, FANCD2, ID3, THBD, TP53I3, NPR2, PSG8, FRMD6, TGFB2, INSYN2A, PRKCG, TMEM92, GPR176, SERPINE2, PLA2G4C, DEPP1, DHRS7, CPZ, CRLF1, H2AC13, JAK3, SLC16A5, SDF2L1, IGSF8, NDRG2

Column: oncotarget-08-72513-s003.docx-0-Gene_Symbol
Caption: expressed proteins, with a total of 118 proteins involved in the two major pathways (**Supplementary Table 2**)
Genes (118): UQCRC1, ATP5PO, CASP3, HTRA2, FTL, MYLK, GSTO1, CAV1, CTNNA2, IQGAP2, HMOX1, ARPC3, ATP5PB, GPD2, MPRIP, SURF1, ATP5F1A, VAV2, CYFIP2, IGF1R, EGFR, GCLM, SSH3, TUBB, SDHA, DNAJA3, MT-CO2, ANLN, AKR7A2, ARPC1A, DNAJB4, KEAP1, ATP5PD, COX15, CTNNB1, ACTN4, CAT, GSTT1, NFKB1, NDUFA9, ITGA5, PRDX3, UQCRC2, ITGA2, CDH2, ACTR2, PIP4K2C, TRIO, HSD17B10, PLCG2, PTK2, GSR, PAK4, TUBB6, ARHGAP5, TLN2, FTH1, ATP5F1C, RDX, CYB5R3, ATP5MF, ATP5MG, ARF6, ATP5ME, DIAPH3, VCL, VDAC1, ASAP1, SOD2, TXNRD1, FGF2, MYH9, MAPRE1, ACTR3, ATPAF1, ARPC4, APP, RHPN2, TXN, DNAJC10, OGDH, ABCC1, BAIAP2, ERP29, CFL2, NQO1, BCAR1, PRKCI, PRDX1, FLNA, VASP, ARPC1B, MAPK14, NDUFA6, DOCK1, ROCK2, ARPC5, SDHB, EPHX1, CTNND1, ARPC2, MYL6, RRAS, ACTN1, CTNNA1, NQO2, HACD3, RHOT2, DNAJC19, MYH10, EZR, GSTM3, KTN1, ATP5F1B, ARPC5L, PTK2B, MT-ATP6, GCLC

Column: oncotarget-08-72513-s002.docx-0-Gene_Symbol
Caption: significance; (iii) and a mean value ratio greater than 1.2 or less than 0.8 (**Supplementary Table 1**)
Genes (1093): UBE4A, SWAP70, NPEPPS, SAMHD1, GAS6, VIRMA, SPR, TOMM40, EIF4H, LRRC20, METTL26, SART1, DDX39B, POFUT1, CERT1, RHPN2, PGM1, QSOX1, RAB8A, KPNA4, GTF3C4, GJA1, SPAG9, NUMA1, SDC4, EMD, PPA1, AP2A1, PMPCA, USP11, TANC1, NNT, UPK1B, ARHGAP17, MCCC1, POLR3A, SMARCA5, METAP2, CCDC22, RDX, LAMB1, RAPH1, RINT1, CHID1, RRAGA, GCLC, SEC31A, FASN, FSTL1, IDH3G, CASK, AP1S1, TOR1AIP2, NUDT1, ACTR2, EIF3B, OGDH, HMOX2, PRKACB, DBN1, WDR36, ATL3, ALAD, ALDH1B1, SUN2, ADH5, ALG1, GCA, YAP1, DENR, XPO6, RFC3, WRNIP1, VLDLR, MED14, SMS, ATP5F1C, GSTM3, ALDOA, URB2, LSM14A, NDUFA9, UBA1, ITPR3, EMC2, VCPIP1, MALT1, GALK1, ELP3, EBNA1BP2, UBAC2, AK4, APLP2, SQOR, RSU1, FAM50A, ARL3, NHERF1, ARHGEF10, PHLDA2, FASTKD4, PAWR, EMG1, RMDN1, ADSS2, MYRF, SNX9, OLA1, SNF8, URB1, LASP1, TAGLN, TBC1D5, EPDR1, SHTN1, PARN, ASNS, PSME1, RBM47, EPHB2, TRIP10, SLC2A1, F11R, CTNNAL1, SLC12A9, ME2, MTX1, DPP9, HSD3B1, INTS4, INTS7, PSMB7, PFKP, TMED9, SDHA, RBMX, SOAT1, DSE, LAMC1, PARP4, ARMC6, ATP2C1, FERMT2, GLRX3, CTBP2, DERL1, RPS6KA1, PCNP, TWF2, POR, HEATR5A, CNN1, FNDC3A, RPTOR, PROCR, PTPN1, PRPS2, BZW1, AGFG1, LANCL1, EIF4A2, SGTA, HNRNPC, G6PD, TMED7, DCPS, OSTF1, COG8, DDR2, ALDH1A2, CTNNA1, SLC12A7, ANXA3, EPHX1, TATDN1, SERPINB2, SLC35E1, ATIC, ACO2, HDGFL2, ATP13A3, AGO2, SLC1A3, STRN4, PML, PHGDH, KCTD12, HUWE1, ANXA6, PCCA, KDM5C, YKT6, IMPDH2, IFT27, PRKRA, TMEM40, DOCK1, ZYG11B, OBSL1, DNPEP, LAMB2, RNF170, ARPC3, AKAP9, EHD2, BAIAP2, ABCD3, INTS11, PDLIM1, SORT1, MMS19, MYO1D, TUBB, MTSS2, ATP5MF, CDK2, MAPRE1, MAN1A2, ARFIP1, ECI2, MAD1L1, ABHD10, ASAP1, PSMD5, HEBP1, FKBP4, COL6A2, PPL, ALDH5A1, ATP6AP1, PTGIS, TPM4, IL6ST, SLK, RAB31, HTRA2, ARPC5L, SURF4, UBR5, SMAP1, GAPDH, PDE12, PTK2, APPL2, YWHAQ, GOLGA3, XPO1, SLC7A11, FOXP1, ACAT2, ZNF316, CTPS1, CCDC88A, ARHGAP5, WDR5, SMC2, XPOT, CDC23, QNG1, CKAP4, WNK4, DAGLB, EFNB1, MYEF2, XPNPEP1, VAT1, DDX54, ATP5F1B, PSMA6, DHRS3, ANXA8L1, CACYBP, GLO1, ADI1, MSI2, ACO1, PDCD11, COASY, PSMA3, ABCB7, DHRS7, MRPL46, MYG1, MRRF, NMD3, PSPH, TMX3, IFI16, AHSA1, NAP1L1, MAN1B1, PICALM, ACAP2, CTSL, UQCRC2, USP5, EIF2B4, ATP6V0A2, CEP170, PTPRJ, GNPNAT1, NIP7, GPX1, ASH2L, MORF4L1, DHX57, PSMA2, ADGRG6, GGA2, STMN1, PREPL, AKAP12, SUMF2, SERPINB6, ARPC1A, IDH3A, COG2, TIMM44, PMPCB, ELMO2, BRAT1, TCIRG1, HECTD1, ERBIN, COG7, RAB10, IREB2, PCBP1, STK3, CYFIP2, FAM3C, MYADM, ATP5ME, PRDX1, MYL6, NQO2, PANK4, KPNA2, CNN2, PDS5B, HSPBP1, SRPRB, DHRS7B, RBM3, NSUN2, SCAMP3, WDR18, LRP1, CSTB, SEC23A, ABR, TIMELESS, LRBA, ZC3HC1, CAVIN2, LGALSL, SURF1, DECR1, PDGFRB, LDHAL6B, LDHA, MYO18A, RAP1GDS1, PPIA, HSPA1A, MLST8, WARS1, CYB5R1, WWC2, ASMTL, NOP2, RAB27A, DYNC1LI1, SORD, RPRD1A, CLTC, ARL8B, CNTNAP1, NIF3L1, LRATD2, LIG4, ANO6, RPL4, BYSL, RUSF1, DHX29, EPPK1, CBX1, GBA1, EIF2B3, ATXN10, SAE1, AGTRAP, TMCO1, SDHB, ARHGAP18, SLC44A2, GBE1, PYCARD, VTI1B, FTL, AHNAK, NIPSNAP3A, RRBP1, COL18A1, ATP5PO, L1CAM, ADAM9, TLN2, LONP1, BSG, PHB1, FAT1, PRKAR1B, ITGA5, NDUFAF2, HINT1, AGRN, BCAR1, LARS1, UBASH3B, RNF31, DAB2, POP1, MPDU1, PLCG2, VDAC1, KIRREL1, MIOS, ARHGEF28, TNPO2, MMP14, NIBAN1, GPR107, PYCR1, HEBP2, GNL1, MBLAC2, SBNO1, KRT19, KTN1, KIF2C, WDHD1, NPM1, SLC12A4, HPRT1, EEF1D, NLN, IDH1, ADISSP, OSMR, DCXR, ALDH2, ADAM10, VPS33B, DYSF, RRM1, PPFIA1, TBL3, SNX8, SHMT2, CAT, PLCB3, EBP, CUL7, DLGAP5, SEC22B, MFF, BCAP29, LUZP1, SH3GLB1, TUT7, MOV10, ARHGEF40, ATP6V1C1, UPP1, KCMF1, TBC1D1, NME3, EPHA4, BTF3, ELMO3, CAVIN1, ARAP1, RFLNA, KANK1, AACS, GUK1, TP53I3, PRDX6, SMARCA1, GYG1, TPMT, MCAM, SBDS, ERMP1, GDI1, NDUFA6, ANTXR1, DOCK11, PPP4R2, YARS2, SPATS2, KIF7, WDR1, THBS2, ARAP2, ERP29, SCAMP4, POLA1, ESYT2, IDH2, FTH1, BCL2L13, ARHGAP45, NCOA7, THYN1, TRRAP, EZR, PPIP5K2, VASP, CENPF, RBM25, SCRIB, EPS15L1, ASPH, EPS8L2, VPS4B, SH3BP4, MTOR, ETHE1, ADAM15, PURA, MX1, CTNNA2, TNPO1, PSAP, TXNRD1, ACSS2, PLS3, TXNL1, EIF2S1, DPP8, LRRC8D, IVD, PITHD1, CHMP2A, HIBCH, DFFA, UCK2, TCF25, GPD2, ACTN1, SYPL1, OXCT1, CDK1, SEC23B, EEF1B2, AKR7A2, RASA3, FRMD6, HSPD1, STUB1, HPCAL1, COBLL1, SCFD2, AHNAK2, THBS3, SRP54, DLAT, GOLGA5, MYO6, CYP24A1, CRYZ, ECHS1, SCARB2, ATP5MG, PHLPP1, SFN, TXN, ACTN4, ATG2A, NEK7, NDRG1, NQO1, NUP210, RRAD, BCAT2, STIM1, KPNB1, SH3TC1, ERAP1, GNL2, AGFG2, ACTR3, FSCN1, DDX23, TMED10, TNS3, GDI2, INTS5, SNX12, FANCD2, PLOD2, LNPEP, TENM3, ATG9A, NAMPT, VPS25, UGCG, TAX1BP1, SH3GLB2, CGN, ECI1, GLG1, DUT, SLC38A2, SACK1H, HPS3, IQGAP2, PTGR1, SNAP29, MIA3, IRGQ, FGF2, CNDP2, YWHAZ, ARPC2, CPA4, SNRNP40, CORO1C, TUBGCP2, CDK9, DNAJA3, GTF2F1, PCK2, TASOR, KIF1C, THBS1, NAGLU, CAV1, RRM2B, PUF60, ZFC3H1, SCP2, MRI1, COG4, NPC1, SCYL1, MSRA, LTN1, AFG3L2, MAN2B1, AASS, PRPF31, LEMD2, ZNF185, TTC27, RBM39, PXDN, TGM2, PC, TKT, GET3, RAB13, CYRIB, SLIT3, MEAK7, ALDH3B1, SLC6A6, UPF2, DOCK9, TXNDC5, EMC3, VPS35, COLGALT1, KIF13A, NNMT, CLPTM1, LRRC1, GNE, SLC27A4, FLOT1, HPS5, SERPINB1, PGK1, DNAJC10, STARD13, SPTLC1, MYO5A, OSBPL8, EIF2S3, TALDO1, CDC16, PSAT1, NTPCR, MPRIP, PIP4K2C, NEMF, RAVER1, SH3GL1, PSME4, ZC3HAV1, PSMC6, CLIC1, EPS15, NFKB1, LRRN4, SCAF8, DOCK7, THEM6, TSFM, TWF1, TEX10, VPS36, PLOD3, PUS7, LACTB, INTS1, NBAS, PDP1, DCTPP1, RPIA, ATP2B1, GNL3L, TMEM245, CUL2, PTK7, AAAS, NUP188, STRN, PTPN12, OAT, SARM1, SRPRA, CRTAP, SRM, CCT4, PSMA1, CCT6A, MRPL16, EXOSC10, EXOC6B, SLC25A13, STOM, CUL4A, WDR3, LARP1, ZMPSTE24, MAPK14, USP10, ATP6AP2, PTRH2, BICD2, LMAN1, YRDC, EIF2S2, GFPT1, DDX47, PRKCI, RPF2, WDR77, DIABLO, MGLL, SLC7A2, LAMP1, PSMB3, DNAJB4, NEDD8, CALD1, DNAJC19, ABCC1, EHD4, KIF14, NAV1, STXBP2, MST1R, CMAS, MT-CO2, RAB8B, LMAN2, PRPF40A, AARS2, ACOT7, NUP88, FBXL18, UTP20, HSPA4L, RDH11, RABL6, EIF2AK4, PDCL3, PRKDC, CTNNB1, PSME2, HKDC1, PHB2, GALNT2, DOCK10, DBNL, MTDH, RTN4, GSR, COX15, KLC2, LARS2, VAC14, ILF2, PITRM1, SLC16A1, ARPC4, FLNA, SOD2, NAGK, RAI14, APOO, MTHFD1, TAB2, NARS1, PRDX3, SPART, HMOX1, MYLK, KRT7, UBR4, CAPRIN1, ADAR, PWP2, ISYNA1, ANP32E, PSMB4, PGD, DHX37, PAK4, ABHD14B, GSTO1, OTUD6B, ANKRD50, TTC28, NT5E, PI4K2A, HACL2, PEBP1, DGKA, POLR3B, TOM1L1, CIP2A, DSTN, FAM114A1, GBF1, TUBA4B, PGRMC2, SMARCA2, EEF1G, FAM91A1, ALG5, SEC24A, MELTF, BCAM, TIGAR, RBPMS, CARMIL1, IPO4, RIF1, PTK2B, CYB5R3, VASN, COG1, RDH10, CAP2, ENO2, TECR, SNX5, SLC39A14, SLC4A7, ADK, PDLIM4, IRAK1, MEST, GALNT7, GAK, RHOT2, GOLGB1, TBC1D9B, HACD3, PDLIM2, CTNND1, ARHGEF26, MAP4K4, CDC37, NT5C, IGF1R, HSDL1, WNK1, GTF3C3, MAP1B, RNF40, ARF6, HEATR1, EPG5, KIF3A, MATN2, TOP2A, UNC93B1, GFUS, KIDINS220, TMBIM6, ATP5F1A, UBAP2, CNN3, ROCK2, RELCH, MANF, UPF1, MT-ATP6, RTN3, PKP2, ATP5PB, ISOC2, UTP4, SUPT16H, HNRNPD, HERC2, HSP90AB1, ITPRID2, HSD17B10, IMPA1, SYNE1, ATP5PD, AFG2A, TRIO, PRDX4, SF3B4, PRMT5, PNP, MYH9, SNX2, PSMB5, CAND2, HK2, ATP1B1, VAMP7, SSH3, NUDCD1, ACOT13, ARPC1B, PSMB2, KEAP1, XRCC4, RRAS, HERC4, ARFGEF3, VCL, PPP1R18, NCOR2, CARD11, AGL, MCMBP, MTCL2, SERPINE1, PIR, LXN, TELO2, APP, RNASEH2A, ALG2, VIM, P3H2, PIEZO1, MYO10, LGALS3, PACSIN2, ITGA2, DCAKD, HNRNPA3, DIAPH3, NMNAT1, KDELR2, AKR1B1, MYO1B, NUDCD3, TGFBI, GCLM, GSTT1, TUBB6, PLXDC2, YTHDF3, TUBGCP3, PPIF, TMED5, PTER, EEF1A2, IL1RAP, GATD3, WFS1, PTDSS1, VPS13A, PRDX2, RFC1, EGFR, RANBP3, CDK5, GSDME, CEMIP, RPL29, USP54, FLNB, LAMA3, UBE4B, DPYSL3, PPP3CA, POLR3C, URGCP, CRB2, ECE1, CAP1, SF3A1, HCFC1, BLTP2, VAV2, PPP2R5D, CHP1, CXADR, NR3C1, TAOK3, NT5C3A, CPOX, HK1, CDH2, PLXNB2, ITSN1, PTPRF, ECH1, DNAAF5, PAN2, NUDT16L1, ANKRD52, PRPF19, ACAT1, QDPR, PAPSS1, ARFGEF1, THY1, EXOC8, MYH10, PEAK1, SLC30A1, YWHAH, ANAPC5, RAB12, APOL2, RASAL2, IPO7, ARL6IP5, ANLN, TAF9, LIMCH1, PDXDC1, EIF2A, TNFAIP2, SEZ6L2, SLC25A4, ERP44, CHLSN, RAB34, RABGAP1L, DLST, UQCRC1, IPO8, MVP, BRIX1, TRIP11, OSBPL3, CLIC3, TARS2, EXOC5, RICTOR, RDH13, ARHGAP29, PRXL2A, CEMIP2, CASP3, ACLY, ATPAF1, CPNE2, ERO1A, USP13, FANCI, MVK, ISOC1, ARPC5, TMEM164, CFL2
